Source: Rummagene, which extracts columns of genes from supplementary tables. Genes are given as human symbols even where the study used another organism, and not in the table's order.

Genes (5): ATF3, BUB1B, CCNA2, CDK1, GADD45G
Column: molecules-27-03470.nxml--Gene; molecules-27-03470.nxml--Gene_Symbol
Caption: score in the MCODE plug-in were significantly identified in Module 1 (Figure 4D and **Table 3**)  The position of 5 CRC-related candidate genes in the PPI network and subnetworks (modules). As shown, CDK1, CCNA2 and BUB1B genes with the highest degree (K) and betweenness (BC) are clustered in subnetwork 1, demonstrating their significant influence in the network. In contrast, GADD45G and ATF3 genes are classified in clusters 5 and 8, perhaps indicating their independence to the networks in CRCCDK1CCNA2BUB1BGADD45GATF3

Paper: PMC9182402
